Paper: PMC13682445
Gene lists read by software from the paper's tables and supplementary files (Rummagene). Names were converted to human gene symbols, whatever the organism studied; row order is not kept.

Column: jem_20251898_tables4.xlsx-Sheet1-Table_S4_Common_up_and_downregulated_genes_in_JQAD1-sensitive_and_insensitive_and_myr-AKT_EV_driven_OS_cells
Genes (338): STBD1, TIPARP, CDKN2C, SHISAL2B, SLC5A3, OAS2, PTX3, FOXP1, CAVIN3, ROM1, MRGPRF, BCHE, LMOD3, HSD17B2, PCDHB5, ASPRV1, RIGI, AKT3, AKR1C3, NFIX, RAD9B, CYP7B1, TMEM255B, VSNL1, TRPC1, SNX10, ZNF461, ZNF726, CEBPD, ECHDC2, UGP2, ZNF610, ZFP36L1, KLF5, SERPINB7, INHBA, SFRP4, LOXL3, AOAH, GLDN, LHX8, KCNJ2, PAGE2B, IFIT3, KRT18, IRF2BPL, SELENOM, SERPINA1, CACFD1, HSPB6, ATP10A, LYPD5, PCDHGA8, GPR55, RSAD2, TMOD2, ABCA8, PNOC, ZNF221, C11orf96, PXDN, HSF2BP, GNG11, HTR7, CHRNA9, PAG1, MYOF, TENM4, BMERB1, LY96, PEX39, NAGS, SYNE2, CALCRL, ZNF836, IFI44, ZNF790, LRIF1, SCN4B, DZANK1, MALT1, MAPK10, TMEM200B, OTULINL, VCPIP1, MAGEA1, TCF24, MUC20, HACD4, SAA1, GJA5, FBN1, FN1, COL14A1, APOL1, LMOD1, NKPD1, LAMP5, COL7A1, SPX, ITGB6, TRAF3IP2, MT1M, IER3, TMEM100, FZD1, MCF2, FGFBP2, NDP, SCARA5, CDC42EP5, PTGER4, COL8A1, EYA1, MITD1, NEK10, PDE4D, PAPSS2, SP140L, CUL7, CD248, SPIDR, ETV6, TMF1, DDX60, IFIT2, VEPH1, MCTP1, JAG1, H2AJ, PPP4R2, PLK2, ALPK2, GLIPR1, PTPN20, SRPX, IL7, ETNK2, TGFBR3, MEIS1, PTHLH, MVP, EMILIN1, H4C16, ARHGAP28, SAT1, ELOVL7, GADD45G, STYK1, PLAAT4, STX8, PPP1R18, DPT, ENO4, FBLN7, TNFRSF19, PRICKLE2, SNX16, AMZ1, EHF, OGN, GLYATL2, RNF152, NR4A3, GREM1, CPA4, CELSR3, KIF5A, MRPS6, CPNE1, DPYSL4, MXRA5, NANOS1, SPTB, EMC10, STC1, CRYBG1, KCNE4, ITGA9, PTN, ACTG2, NFKBIZ, SPTLC3, DGKI, CXCL8, AKR1C1, SHC4, RANBP3L, PHEX, ZNF594, PGM2L1, SPSB4, ZNF682, PXDNL, ZNF776, ZBTB20, PLPP1, GPR135, SLC14A1, ODAD3, SULF1, DCHS2, ENPP2, SELL, ACTA2, FRMD4B, H2BC11, EOGT, PAQR6, BBLN, RUNX1, FAS, PDGFRL, DNASE2, FAM133A, UBA3, IFITM10, BCL3, COL3A1, CNTN1, AGMAT, ZNF180, CC2D2A, IGF1, CD82, MYBL1, CCDC39, CFAP298-TCP10L, INKA2, ADAMTSL1, CLCN6, FOXC2, ATP6V1H, GPR183, ZNF816, PRSS23, GRK5, IFI44L, CENPS-CORT, UBA7, MIXL1, LURAP1, SYT11, TMEM127, SKA1, SESTD1, SLC25A34, ANKS1B, MYOCD, DMGDH, NFASC, CCDC149, SNAI2, LIMA1, ZNF345, ANO2, CDON, SYCE2, THBD, KLRC2, LAMA1, SLFN12L, TMEM158, ZFP37, CDK15, IRF1, OSBP2, FLG, TRPC3, CDH1, FAM180A, DYNLT2B, CH25H, EVA1C, LRRN3, H2BC10, ZNF697, NAV2, ANK3, GPHRB, ZC2HC1A, MACROD2, TNN, CYSLTR1, ABCA4, GRAMD2B, ZNF423, GABRA3, ENO3, HGSNAT, ATL1, ZNF606, FUT8, ITPR1, PDE7B, MTMR11, ZNF528, MR1, ARSL, ITIH4, ZNF350, ANGPTL4, DNM3, CTSK, SERPINE2, GPC6, GASK1B, ZNF615, NNMT, LDLRAD4, FSIP2, OASL, TAX1BP3, SLC25A48, SDC4, CD44, JPH2, SLC5A12, GLS2, INSRR, ZNF630, PAPPA2, PAK5, ISG15, KBTBD7, CYP27C1, OLFML2B, SPRED3, ATP8B1, SLC2A3, ZNF761, KLRC3, ECM1, FGF7, MICALL2, SHROOM4, LY6K, CFAP184

Column: jem_20251898_tables4.xlsx-Sheet1-Unnamed_1
Genes (371): AFAP1L1, GAL, CHST15, FOXP2, ZDHHC11B, B4GALNT4, KCNJ3, FRRS1, RAC3, CLDN11, TIAM2, HMGN5, BID, CYP1B1, OGFOD3, GREB1L, NAP1L5, LGALS9B, SLC6A15, LPAR4, SUPT3H, MYB, TMEM169, COXFA4L2, LNX1, ICAM2, TMEM178B, PCOLCE2, ADAM11, LY75, LRP8, TRIM8, KCNQ4, COL24A1, BCL11A, SLC38A5, PTPRD, RPS3A, RINL, ENTREP2, MBL2, GSAP, OLIG2, SEMA3E, TNIK, DYNC1I1, CKMT1B, ABTB1, PLXNA1, CACNB4, DOK4, COLEC11, PRPH, CYFIP2, ANO5, P2RY1, SNX4, GPR174, ARPP21, GRIA4, COX7C, MYC, LEF1, SGSM1, WNT2B, CHN2, SHANK2, ARL9, RAPGEF4, RDH13, PTP4A3, RAB11FIP1, ACHE, RAB11FIP4, FAM86B1, FAM50B, CKMT1A, SPMAP2, SLCO4C1, TMEM132E, FAM184B, TRPV2, SMAD6, SAMD11, GSTO2, TMEM151B, GDF6, RHBDL2, DOC2A, CHML, HNRNPA1, FGFR4, KCND2, PRAC1, NUP210, RAI1, FRMD3, MREG, PTPRH, MRAS, BAIAP2L2, TBC1D30, IGSF11, SPNS2, SREBF1, CRMP1, TMEM171, HAVCR1, SEMA6B, AKAP19, CNR1, BTG2, LRRC8E, KLF15, EVI2A, SH3BGRL, NPB, VPREB3, TMEM120B, MYT1, JPH1, RPL8, PIK3AP1, GSTA1, BAMBI, HS3ST3B1, OR2W3, HS3ST5, PTPRU, PALD1, MAD2L1, GNG7, SCIN, PNMA6A, GPRC5B, CRLF1, HSD17B14, HLA-DMA, RPS4X, IL3RA, PLLP, KCNH2, AKAP12, NPW, RHPN2, EEF1A1, ESAM, KCNK15, MELTF, MAP3K15, CADM2, RERG, F12, ARRB1, GRID1, TBX21, SGMS2, RASGEF1A, MBTD1, IL21R, B9D1, RACK1, LGR4, BMP4, PAQR9, SP6, NALF2, FGF11, RAD21L1, TMEM59L, MYO16, SLC9A2, EPYC, DDN, CSPG5, PHOSPHO1, PLCG2, COX10, RGS10, KIF25, CPLX1, MED30, NDNF, FAT3, IQGAP2, CD79B, P2RY2, RNF182, TNNT1, POLR3G, IL12A, FGD3, KDM7A, FOLR1, PROC, DSC1, SLC30A8, FBXL16, PANX3, CHCHD6, PROK2, CAMK2D, TEX19, PCDH1, ROGDI, MSX2, EBF3, ADAMTS10, BHLHA15, TBX2, PLD6, S1PR3, ADGRL1, CHMP4C, SYT6, NT5C1A, GNG3, CCNE1, GATA6, KLRG2, BMP7, PTGDS, SLC16A9, SNN, C17orf58, SEMA3B, RPL13A, ANO4, PRTG, NDRG2, TMC6, PALM3, NES, PIGL, PGBD5, ATP1A3, S100A1, NWD2, CDK18, CEP112, HBQ1, COL11A2, TTC39B, CASKIN1, ATP8B3, LSR, DBNDD1, DSCC1, RPL3, C2CD4C, RASL10B, DHRSX, PLAAT1, EEFSEC, INSC, TPCN1, STK32C, DNAAF3, DAB1, LRATD2, HSPG2, SLC12A7, CPNE5, SOST, ADRA1A, DLX3, DES, WWC1, YPEL3, C1orf226, SMIM1, COL13A1, ELAC2, MMEL1, MAP2, CCN3, PTH1R, FOXO6, RNF44, LBHD2, SATB1, LAMC3, ERBB3, NDUFB9, GALNT14, CACNA1H, TRIM58, PPP2R2D, RHCG, TTYH2, PLPPR3, MATK, HS3ST3A1, PAQR8, SELENOP, ERFE, DENND11, CARMIL3, GPC3, PLXNB2, TMT1B, BCAM, PTPRZ1, CIMIP2C, PRSS50, TUBB4A, PPP1R9A, ARHGEF16, CAMKV, DNAJC5G, GPR37, CSMD3, ANKRD46, RAB6B, CD55, RPL30, SP7, RPL10, MTG1, DNAH10, SLC25A6, AMN, UST, GBGT1, SH2B1, PNMA3, TBXA2R, SYT7, ADCY5, NCOR1, SNCB, GABRD, TIMD4, PWWP2B, ENOSF1, DKK1, ARX, KCNV1, NRXN1, COX17, BNIP3, ELOVL6, PLD2, ADAMTS3, TCP11L2, RAP1GAP, FZD8, LRRC75A, GYG2, TMPRSS9, JAKMIP1, SPATA20, ZFP92, GLRX3, TSPAN31, EPCAM, OPN3, PKHD1L1, MGAT4B, SELPLG, ROBO2, SLC27A2, H3-4, DENND2A, EEF2, MUC5B, HSPB3, QRFPR, BEND4, CDH15, TIPE2

Column: jem_20251898_tables6.xlsx-Sheet1-Unnamed_2
Genes (8): MYCN, KIT, NF1, MYCL, PTEN, PDGFRA, NOTCH3, PIK3CA

Column: jem_20251898_tables7.xlsx-Sheet1-Unnamed_1
Genes (6): NOTCH3, NF1, PDGFRA, MYCL, KIT, MYCN
